Paper: PMC13781776 (part 3 of 3)
Source: Rummagene, which extracts columns of genes from supplementary tables. Genes are given as human symbols even where the study used another organism, and not in the table's order.

Column: 41598_2026_64286_MOESM4_ESM.xlsx-A_Inclusion_List-Unnamed_2; 41598_2026_64286_MOESM4_ESM.xlsx-B_Top_10_Validation-Unnamed_2
Genes (10): LDHB, EEF1G, PSMD3, RPLP2, F5, EZR, RUVBL1, MSN, CLIC4, HSP90AA1
